Source: Rummagene, which extracts columns of genes from supplementary tables. Genes are given as human symbols even where the study used another organism, and not in the table's order.

Genes (6): PARP1, MDM2, BBC3, TCEAL1, GAPDH, PPM1D
Column: cancers-14-00014.nxml--Protein
Caption: ANOVA with Tukey’s post hoc test, are listed in Table A3 for MES-SA and **Table A4**  All statistically significant fold changes in mRNA expression of selective p53 transcriptional targets, as determined by a two-way ANOVA with Tukey′s post hoc test for multiple comparisons between SK-UT-1 cells when treated with RG7388/HDM201 inhibitors and GSK2830371 as single agents or in combination for 6 hCDKN1AMCL-1NOXABCL2L11TP53INP1BAX

Paper: PMC8750798
